Paper: PMC3766266 (part 29 of 105)
Gene lists read by software from the paper's tables and supplementary files (Rummagene). Names were converted to human gene symbols, whatever the organism studied; row order is not kept.

Column: 1476-4598-12-70-S6.xlsx-c2_all_v3_1_symbols_7ARACNE_FAe-LDHB
Genes (1766): AASS, ABCB6, ABCC2, ABCC3, ABCC8, ABCD3, ABL2, ABR, ACAA2, ACADL, ACADVL, ACAT2, ACKR3, ACOX2, ACP5, ACSL1, ACTA1, ACTB, ACTC1, ACTN2, ACTR2, ADAM10, ADAR, ADCY2, ADCY4, ADCY7, ADCY9, ADCYAP1, ADH5, ADIPOR2, ADM, ADORA1, AEN, AGGF1, AGPS, AHCTF1, AHNAK2, AHR, AKAP1, AKAP11, AKAP12, AKAP13, AKR1C2, AKR1C3, ALCAM, ALDH1A2, ALDH2, ALDH5A1, ALDH7A1, ALG1, AMFR, ANGPT1, ANGPT4, ANGPTL8, ANKRD11, ANO1, ANP32A, ANTXR1, ANXA1, ANXA11, ANXA2, ANXA3, AP1M1, AP1S2, APAF1, APBA3, APEH, APOBEC2, APOBEC3C, APOBEC3F, APOC2, APOE, ARAP2, ARC, ARCN1, ARF3, ARFGEF1, ARG2, ARHGAP21, ARHGAP23, ARHGAP8, ARHGDIB, ARHGEF1, ARID5B, ARL4C, ARLN, ARPC1B, ARTN, ASAP1, ASCL2, ASH1L, ASNS, ASPG, ASPM, ASS1, ATF1, ATF3, ATM, ATP11A, ATP1A2, ATP1A3, ATP1B3, ATP2A2, ATP2B1, ATP5F1D, ATP5MC2, ATP5PD, ATP5PF, ATP6V0A2, ATP6V1C2, ATP6V1D, ATP7A, ATP9B, ATXN10, ATXN2L, ATXN7L1, ATXN7L2, B3GALNT1, B4GALT1, BAALC, BAAT, BAD, BAIAP2, BAIAP2L1, BAIAP3, BANP, BARD1, BCAS2, BCL10, BCL11A, BCL2, BCL2L1, BCL2L15, BCL7A, BDKRB1, BDNF, BET1, BGN, BHMT, BHMT2, BIRC2, BIRC3, BLNK, BMAL1, BMI1, BMP1, BMP15, BMPR1B, BNIP3L, BOD1L1, BRF2, BRIP1, BRSK2, BST2, BTG1, BTG2, BTG3, BUB1B, BZW1, C10orf88, C11orf68, C12orf57, C16orf89, C1S, C1orf21, C1orf54, C3, C4BPA, C6orf89, C7, CA3, CAD, CADM3, CALM1, CALM2, CALM3, CALML3, CAMK2A, CAMK2D, CANT1, CAPG, CARD9, CASK, CASP1, CASP3, CASP4, CASP7, CAV2, CBX1, CBX7, CCDC6, CCDC85A, CCDC88C, CCHCR1, CCL17, CCL2, CCN2, CCN4, CCNA2, CCND1, CCNF, CCNL1, CCP110, CCR1, CCR2, CCT5, CCT8, CD164, CD2, CD24, CD27, CD28, CD3G, CD40LG, CD55, CD83, CDC123, CDC34, CDC42BPG, CDC42EP4, CDC6, CDH1, CDIP1, CDK1, CDK16, CDK4, CDK5R1, CDK5R2, CDK5RAP2, CDKN1A, CDKN1B, CDKN2A, CDX2, CDY1, CDYL, CEACAM1, CEBPA, CEBPD, CEL, CELF2, CELSR2, CENPC, CENPF, CENPN, CENPO, CENPU, CEP295, CERS6, CETN3, CFAP263, CFB, CFHR1, CFLAR, CFP, CGREF1, CHID1, CHN1, CHPT1, CHRDL2, CHST2, CHST5, CHST7, CHST9, CIB2, CIMIP2B, CIRBP, CITED2, CKM, CKMT1B, CLASP1, CLASRP, CLCNKA, CLDN1, CLDN11, CLDN23, CLDN3, CLDN6, CLEC2B, CLIC5, CLMN, CLP1, CLPTM1, CMTM6, CNN1, CNOT2, CNOT7, CNOT8, CNPY3, CNTFR, CNTNAP1, COCH, COL11A1, COL16A1, COL1A1, COL2A1, COL3A1, COL4A1, COL5A2, COL6A3, COL9A2, COP1, COPB1, COPS2, CORO1A, COX5B, COX6B1, CP, CPD, CPEB3, CPLX1, CPNE8, CRAT, CREBL2, CRMP1, CRY2, CRYAB, CS, CSF1R, CSF2RA, CSMD3, CSNK1E, CSNK1G2, CSNK2A2, CSRNP2, CSRP1, CST6, CST7, CSTA, CSTB, CTBP2, CTDSP2, CTF1, CTH, CTNNA1, CTNND1, CTSC, CTSL, CTSO, CTTN, CUL1, CX3CL1, CX3CR1, CXCL10, CXCL6, CXCR2, CXXC5, CYB561, CYB5R3, CYP1B1, CYP26A1, CYP2B6, CYP2J2, CYP39A1, CYP3A5, CYP4F12, CYP4F2, CYP4F22, CYP4F3, CYP7B1, CYREN, CYTH2, DAB2, DAP, DAXX, DBN1, DBP, DCAF7, DCC, DCN, DCTD, DDAH1, DDAH2, DDIT3, DDIT4, DDX3X, DECR1, DEDD, DEFB4B, DENND1B, DGKA, DGKG, DHRS1, DHRS4, DHRS7, DHTKD1, DIMT1, DIPK2A, DKK3, DLG3, DLL3, DLX1, DMAC2, DMRT1, DMTN, DNAAF10, DNAI4, DNAJB4, DNAJB5, DNAJB9, DNAJC2, DNM2, DNMBP, DNMT1, DOCK2, DOCK3, DPH5, DPP4, DTL, DUS1L, DUS3L, DUSP10, DUSP16, DUSP2, DUSP5, DUSP6, DUSP7, DUT, DYNLT1, DYNLT5, DYRK4, DYSF, E2F3, E2F8, E4F1, EBNA1BP2, ECI2, EDN1, EDNRB, EEF1G, EEIG1, EEIG2, EFCAB10, EFEMP2, EFHD1, EFNB3, EFS, EGF, EGFR, EGLN1, EGR3, EHBP1, EIF1AX, EIF2B5, EIF4E2, EIF4EBP1, EIF5B, ELAVL2, ELAVL3, ELF3, ELFN2, ELK3, EMB, EME1, EML4, EMSY, ENG, ENO3, ENPP2, EPAS1, EPB41, EPB41L3, EPO, EPS8L2, ERBB2, ERBB3, ERCC1, ERCC6L2, EREG, ERH, ERMN, ETFA, ETFB, ETFDH, ETS1, ETS2, ETV4, EVX1, EXO1, EXOSC9, EXT1, EYA2, EZR, FABP1, FADS1, FAM107B, FAM13B, FAM171A1, FAM20C, FAM221A, FAM50B, FBXO2, FBXO8, FBXW11, FDPS, FDXR, FERMT1, FFAR1, FGB, FGD2, FGF4, FGF6, FGF7, FGFR1, FGFR1OP2, FGFR4, FGG, FHL1, FHL3, FHOD3, FIBP, FIGNL1, FKBP2, FKBP5, FLT1, FMNL1, FMO2, FMOD, FN1, FOS, FOSL1, FOXD1, FOXO1, FOXP2, FRY, FRYL, FSCN1, FST, FTCD, FXYD7, FYB1, FZD7, FZD9, G3BP1, GABPA, GABRA2, GABRA3, GABRG2, GABRP, GADD45A, GADD45B, GAGE7, GALC, GALE, GALNT1, GALNT10, GALNT2, GAPDH, GAS2, GAS7, GATA3, GATAD2B, GATM, GBP1, GBP4, GCG, GCLC, GCLM, GCSH, GDA, GDF15, GDI2, GDNF, GEM, GET4, GFOD1, GFPT2, GGA2, GGH, GHSR, GID4, GIMAP4, GINS1, GIPC2, GJA3, GJB1, GLCCI1, GLIPR1, GLO1, GLRX, GLUL, GNA15, GNAI1, GNAI2, GNAS, GNB4, GNB5, GNG12, GNG13, GNG2, GNPDA1, GNS, GOLGA1, GOLGA4, GPBAR1, GPD1, GPHN, GPLD1, GPM6B, GPNMB, GPR4, GPRC5A, GPX4, GPX7, GRB7, GREM1, GRIA2, GRM2, GRN, GRPEL2, GSAP, GSE1, GSN, GSTA1, GSTA2, GSTM1, GSTM2, GSTM4, GSTO1, GSTO2, GTF2F2, GTF3A, GTF3C1, GTF3C2, GZMK, H1-0, H1-6, H1-7, H2AC14, H2AC18, H2AC20, H2AC6, H2AC8, H2AX, H2AZ1, H2BC12, H2BC12L, H2BC21, H2BC5, H3C2, H4C13, H4C3, H4C4, HACD1, HADH, HAUS1, HBB, HBP1, HCFC1, HCK, HDAC2, HDAC3, HDGFL1, HEMGN, HERPUD1, HIC1, HJURP, HK2, HLA-DMB, HLA-DPA1, HLA-DQB1, HLA-DRA, HLA-DRB1, HLF, HLX, HMGA1, HMGA2, HMGCR, HMGCS1, HMGCS2, HMGN3, HMMR, HMOX1, HNRNPA2B1, HNRNPAB, HNRNPC, HNRNPH1, HNRNPL, HNRNPM, HNRNPUL1, HOPX, HOXA10, HOXA3, HOXB5, HPX, HRAS, HRH1, HS3ST3B1, HSD11B1, HSD11B2, HSP90AB1, HSPA6, HSPA8, HSPD1, HSPG2, HSPH1, HTATSF1, ICA1, ICAM1, ICAM3, ID1, ID2, IDH1, IDI1, IER2, IER3, IFI27, IFI35, IFI44L, IFIT1, IFIT2, IFNA2, IFNA4, IFNA8, IFNGR1, IFT122, IFT25, IFT57, IFT80, IGF1, IGF2BP3, IGFALS, IGFBP1, IGFBP3, IGFBP4, IGFBP5, IGFBP7, IGHMBP2, IGSF6, IKBIP, IKBKB, IKBKG, IL10RA, IL12RB1, IL12RB2, IL13RA2, IL15RA, IL17D, IL18, IL18BP, IL1R2, IL1RN, IL2RG, IL3RA, IL5, IL6R, IL6ST, ILK, IMPA2, IMPDH1, ING2, ING5, INHBA, INHBB, INHBE, INO80C, INSIG1, IQGAP3, IQSEC3, IRAG2, IRF1, IRF2BP2, IRF9, IRS1, IRS2, ISCU, ITGA1, ITGA10, ITGA5, ITGA6, ITGAM, ITGB2, ITGB3, ITGB4, ITGB5, ITGB6, ITGB8, ITK, ITPR1, ITPR2, IVD, JAG2, JAK2, JAK3, JMJD1C, JMJD6, JPT1, JUNB, JUP, KAT2B, KAT6A, KBTBD2, KCNE2, KCNH2, KCNJ15, KCNJ2, KCNJ4, KCNK10, KCNN4, KCNQ5, KCNV1, KCTD11, KDELR3, KDM4A, KDM6B, KIAA0040, KIAA0930, KIF11, KIF20A, KIF21B, KIF23, KIF2C, KIF3B, KIFC3, KISS1, KITLG, KLC1, KLF10, KLF15, KLF4, KLF5, KLF6, KLF9, KLHL7, KLK10, KLRC3, KLRD1, KLRF1, KMT5A, KNG1, KNSTRN, KRAS, KRT10, KRT20, KRT23, KRT4, KRT6A, KRT81, KYNU, L1CAM, LAD1, LAMA2, LAMB2, LAMB3, LAMC1, LARP4, LAS1L, LCK, LCLAT1, LCMT1, LCN1, LCN2, LCP1, LCP2, LCT, LENG8, LEPROTL1, LETM1, LGALS1, LGALS3, LGALS8, LGALS9, LIF, LIG1, LIMK1, LINS1, LIPG, LMNA, LMNB1, LMO4, LONRF2, LPAR3, LPCAT2, LRCH1, LRFN4, LRP3, LRPAP1, LRRN1, LRRTM4, LSM5, LSM7, LSP1, LY6D, LYPD5, LYPLA1, LYSMD4, MACF1, MAD1L1, MAD2L1, MAF1, MAFF, MAN1A1, MAN2A1, MAP1LC3B, MAP2, MAP2K2, MAP2K3, MAP2K4, MAP2K7, MAP3K1, MAP3K6, MAP3K7, MAP4, MAP4K5, MAPK1, MAPK11, MAPK14, MAPK6, MAPK8IP2, MAPK9, MAPKAP1, MAPRE3, MARCHF2, MARCKS, MARK3, MATK, MATR3, MB, MB21D2, MBD3, MBNL2, MBOAT7, MCCC2, MCL1, MCM2, MCM3, MCM4, MCM6, MCM7, MDK, MEAK7, MECOM, MED13L, MED17, MED21, MEI1, MELK, MERTK, METAP1, MFGE8, MGAT1, MGST2, MGST3, MIA2, MICB, MKI67, MKLN1, MKNK2, MKRN1, MLF1, MLXIP, MMD, MMP10, MMP13, MMP2, MMP8, MOB2, MOV10, MOXD1, MPHOSPH8, MPPED2, MRAS, MRGBP, MRPL11, MRPL44, MRPL54, MRPL55, MRPS5, MS4A6A, MSC, MSH2, MSH3, MSI1, MSI2, MSMO1, MSRB2, MSX2, MT-CO2, MT-ND4L, MT1E, MT1G, MT1H, MT1HL1, MT1X, MTHFD1, MTHFD2L, MUTYH, MX1, MXI1, MYADM, MYBL2, MYC, MYD88, MYH3, MYH9, MYL11, MYLIP, MYO16, MYO5A, MYOM1, NAA30, NAP1L2, NAP1L4, NAV3, NBEAL2, NBN, NCAPG, NCAPH, NCK2, NCKAP1L, NCOA1, NCOA3, NDC1, NDN, NDRG1, NDUFA6, NDUFB4, NDUFB6, NDUFB8, NEBL, NEDD4L, NEFM, NEK7, NENF, NFATC1, NFATC3, NFATC4, NFIL3, NFIX, NFKBIA, NFU1, NHERF1, NID1, NIPAL3, NIPSNAP1, NKAIN1, NME2, NMT1, NNMT, NOG, NOP14, NOP53, NOP58, NOS3, NPC2, NPEPPS, NPM1, NPNT, NPTX2, NQO1, NR0B1, NR1D1, NR2F6, NR3C1, NR4A1, NR4A2, NR4A3, NRAS, NRN1, NRXN3, NSUN4, NT5C3B, NT5E, NTM, NTRK1, NTRK2, NTSR2, NUDT11, NUDT2, NUDT21, NUP133, NUP188, NUP205, NUP54, NUP58, NUPR1, NUSAP1, NXPH2, OAS1, OAS2, OAT, OCLN, ODAM, OGG1, OGN, OIP5, OLR1, OPHN1, OPTN, OR7C1, OR9A4, OSBPL10, OSBPL1A, OSBPL9, OSGIN2, OSMR, OSTC, OSTF1, OTP, P4HA2, PAG1, PAICS, PAK1, PARD6B, PAX6, PBX3, PCDH9, PCDHB6, PCIF1, PCK1, PCNA, PDCD4, PDE3B, PDE4D, PDGFA, PDGFB, PDGFC, PDHA2, PDK1, PDLIM5, PDPK1, PDPN, PDS5B, PDXK, PEA15, PECAM1, PEG3, PELI1, PEX11A, PFAS, PFDN2, PFKL, PGF, PGK1, PGM2, PGR, PGS1, PHF10, PHF20, PHF3, PHGDH, PHKA1, PHLDA1, PIDD1, PIEZO1, PIGM, PIGQ, PIGZ, PIK3C2B, PIK3CA, PIK3CB, PIK3CD, PIK3CG, PIK3R1, PIKFYVE, PIM2, PITPNA, PITRM1, PJA1, PKDCC, PKMYT1, PKP2, PLA2G1B, PLA2G4A, PLAGL1, PLAT, PLBD1, PLCB1, PLCB4, PLCG1, PLCXD2, PLEC, PLEKHF1, PLEKHO1, PLIN2, PLIN3, PLOD1, PLPP5, PLSCR1, PLSCR3, PLXNA1, PM20D2, PML, PNN, PNPLA2, POGLUT2, POLA2, POLB, POLD1, POLE, POLR2F, POLR2G, POLR2K, POMT2, POU5F1, PPFIBP1, PPFIBP2, PPL, PPP1CC, PPP1R3F, PPP2R3A, PPP2R5D, PPRC1, PRAC1, PRDM13, PRDM9, PRDX1, PRELID3B, PREX1, PRF1, PRIM1, PRKAA1, PRKACB, PRKACG, PRKAR1A, PRKAR2A, PRKCA, PRKCD, PRKCQ, PRKD1, PRKG2, PRKRA, PRLR, PRPF38A, PRPS1, PRR11, PRRT3, PRSS12, PRSS23, PSMA1, PSMA7, PSMA8, PSMB10, PSMB2, PSMB5, PSMB6, PSMB7, PSMB8, PSMC1, PSMC4, PSMD10, PSMD11, PSMD13, PSMD5, PSMD6, PSMD7, PSME1, PSME2, PSME4, PSMG1, PSTPIP1, PTBP2, PTEN, PTGDS, PTH1R, PTK2, PTK2B, PTP4A2, PTPA, PTPN1, PTPN13, PTPRH, PTPRK, PTTG1, PURA, PVR, PWWP3B, PYDC1, PYGB, PYGM, QSOX1, RAB26, RAB2A, RAB3B, RAB5C, RAC2, RAD51, RAD52, RAD9A, RAE1, RAI2, RALA, RALB, RAP1A, RAP2B, RAPGEF1, RAPGEF3, RAPGEF6, RASD1, RASSF2, RASSF4, RB1, RBBP4, RBBP8, RBM3, RBM6, RBM8A, RBMX, RBPJL, RBPMS, RCBTB2, RCC1, RCC2, RCN2, RDH5, RDX, REC8, RELA, REXO2, RFC1, RFC2, RFC4, RFTN2, RFWD3, RGL2, RGMB, RGS4, RGS5, RGS9BP, RHD, RHOA, RHOG, RHOH, RHOT2, RIF1, RIOX1, RIPK2, RIPOR2, RIT1, RMDN1, RND1, RNF187, RNF19B, RNF213, RNF5, RNF7, RNH1, ROR1, RORC, RPA1, RPH3A, RPL15, RPL18, RPL23, RPL23A, RPL24, RPL27, RPL27A, RPL3, RPL31, RPL8, RPLP2, RPP30, RPRM, RPS13, RPS14, RPS24, RPS25, RPS27A, RPS3A, RPS6KA3, RRAGA, RRAGD, RRBP1, RRM2, RSPRY1, RTN1, RWDD1, RWDD3, RXYLT1, S100A10, S100A11, S100A12, S100A16, S100A6, S1PR3, SAA4, SAE1, SALL4, SAMD1, SAP18, SAT1, SATB1, SBDS, SBSPON, SCN4A, SCNN1A, SCP2, SDC1, SDC2, SDC3, SDCCAG8, SDF2, SDHAF1, SEC61A1, SEC61A2, SEC61B, SEL1L3, SELENBP1, SELENOP, SELL, SELPLG, SEMA3B, SEMA3F, SEMA5A, SEMA7A, SERBP1, SERPINB6, SERPINB8, SERPIND1, SERPING1, SERPINI1, SERTAD4, SESN1, SF1, SFN, SFPQ, SFT2D1, SFXN3, SFXN4, SFXN5, SGPL1, SH3GL2, SH3TC2, SHANK2, SHTN1, SIAH2, SIK1, SIPA1L1, SKIC3, SKIC8, SKIL, SKP1, SLAMF7, SLAMF8, SLC12A4, SLC12A6, SLC16A1, SLC16A7, SLC1A2, SLC24A3, SLC25A13, SLC25A40, SLC25A5, SLC26A3, SLC26A9, SLC2A2, SLC2A3, SLC2A4, SLC35A2, SLC35B2, SLC35E4, SLC38A2, SLC39A1, SLC39A13, SLC3A1, SLC41A3, SLC44A1, SLC48A1, SLC5A1, SLC5A6, SLC66A3, SLC67A2, SLC6A12, SLC6A15, SLC75A1, SLC7A1, SLC7A5, SLC7A7, SLCO3A1, SLFN13, SLIT2, SLK, SMAD3, SMARCA5, SMARCE1, SMG1, SMOX, SMPD4, SNRK, SNRNP70, SNRPB2, SNTB2, SNX6, SNX8, SNX9, SOCS5, SOD2, SOX2, SP1, SP5, SPAG7, SPARC, SPAST, SPATC1, SPC24, SPG11, SPHK2, SPIRE2, SPOP, SPPL2B, SPRR3, SPRY2, SPTBN1, SPTLC1, SQSTM1, SRC, SRD5A3, SREBF1, SRGAP2, SRM, SRP9, SRSF1, SRSF10, SRSF11, SRSF7, SSB, SSX3, ST3GAL6, ST8SIA4, STAB1, STAG3, STARD4, STAT3, STAT6, STC2, STEAP1B, STIP1, STK39, STS, STX4, STX7, STXBP1, STXBP5, SUCLA2, SUFU, SULT2B1, SULT4A1, SUOX, SUPT6H, SUSD6, SVIL, TAF11, TAGLN2, TAMM41, TANC2, TAPBP, TAS2R46, TATDN2, TBC1D31, TBC1D7, TBC1D8, TBL1XR1, TBX5, TC2N, TCAP, TCF7, TCIM, TCOF1, TDRD7, TEAD1, TEK, TEKT2, TEP1, TERF1, TERF2IP, TERT, TES, TEX10, TEX36, TFAM, TFDP2, TFEC, TGFB2, TGFBR1, TGFBR2, TGM1, TGM2, THBS1, THEM6, THOC5, TIMCC, TIMM23, TIMM9, TIMP3, TJP2, TLE2, TLE3, TLL1, TLR1, TM4SF18, TM7SF3, TMBIM4, TMED3, TMEM126B, TMEM219, TMEM223, TMEM45A, TMEM50B, TMEM87A, TMPRSS2, TMSB10, TMX4, TNC, TNF, TNFAIP2, TNFAIP3, TNFAIP8, TNFRSF10B, TNFRSF21, TNFRSF6B, TNFSF10, TNFSF4, TNIP1, TNK2, TNS1, TOMM20, TOPBP1, TOR1A, TOX2, TP53, TP53INP1, TPM1, TPR, TPT1, TPTE2, TRAF1, TRAF2, TRAF3, TRAF7, TRAM2, TRIM14, TRIM33, TRIM36, TRIP10, TRMT11, TRPA1, TRPM2, TRRAP, TSC1, TSC22D1, TSC22D2, TSHZ3, TSPAN1, TSPAN13, TSPO, TTC3, TTC39A, TTR, TUBA1A, TUBA1B, TUBB1, TUBG1, TUBGCP5, TWIST1, TXNDC11, TXNIP, TXNRD1, TXNRD3, TYK2, TYMS, UBA52, UBA6, UBA7, UBALD2, UBE2C, UBE2D3, UBE2S, UBE2V2, UBFD1, UBL4A, UBTD2, UCK2, UCP2, UGT1A4, UGT2B7, UNC13B, UNCX, UPB1, UPK2, UPK3A, UQCR10, UQCRB, UQCRHL, URB2, UROC1, USF2, USP1, USP12, USP54, USP7, UXT, VAMP4, VAMP8, VAPB, VAV1, VAV3, VCAM1, VCAN, VDAC1, VEGFA, VEGFC, VIM, VNN1, VPS26C, VSIG10, VWA5A, WASF3, WASL, WBP11, WBP1L, WDFY3, WDR5, WDR62, WFS1, WNK1, WNT1, WNT2, WT1, WTAP, WWTR1, XAF1, XAGE1B, XIRP2, XPO1, XPOT, XRCC5, XRN1, YBX1, YEATS2, YES1, YIPF6, YPEL3, YPEL5, YWHAB, ZBTB16, ZCCHC24, ZDHHC11, ZDHHC14, ZDHHC3, ZDHHC9, ZEB2, ZFP36, ZFP90, ZFYVE16, ZG16, ZIC1, ZKSCAN1, ZNF14, ZNF22, ZNF286A, ZNF292, ZNF331, ZNF473, ZNF558, ZNF582, ZNF605, ZNF616, ZNF668, ZNF740, ZNF823, ZNF830, ZNRD2, ZNRF2, ZSCAN16, ZSCAN18, ZSCAN5A

Column: 1476-4598-12-70-S6.xlsx-c2_all_v3_1_symbols_7ARACNE_FAe-ALDH1A3
Genes (1757): A1CF, AADAC, AARS1, ABAT, ABCA7, ABCA8, ABCC5, ABCD4, ABCE1, ABCF2, ABHD2, ABI3BP, ABL1, ACACB, ACAP2, ACHE, ACKR3, ACP5, ACSM1, ACTA2, ACTB, ACTC1, ACTG1, ACTN1, ACTN2, ACVR1B, ACY1, ADAM10, ADAM12, ADAM22, ADAM23, ADCY7, ADCY9, ADCYAP1R1, ADD1, ADD3, ADGRF5, ADGRG1, ADGRL3, ADH1A, ADM, ADRA1A, AFF2, AFP, AGAP4, AGAP6, AGPS, AHCYL2, AHI1, AHSA1, AIMP2, AK2, AKR1B1, AKR1C2, AKR1C3, AKT1, ALAS2, ALCAM, ALDH18A1, ALDH3A1, ALDH3B2, ALG6, ALOX15B, AMBP, AMIGO2, ANAPC1, ANGPT2, ANGPTL2, ANGPTL4, ANKH, ANKRD1, ANO4, ANTKMT, ANXA1, ANXA2, ANXA4, ANXA5, AOX1, AP5S1, APAF1, APC, APLNR, APMAP, APOBEC3G, APOC1, APOC3, APOE, AQP1, AQP3, AQP4, ARAP1, AREG, ARF6, ARFGAP3, ARHGAP1, ARHGAP29, ARHGAP32, ARHGDIG, ARHGEF2, ARHGEF25, ARID1B, ARID4A, ARIH2, ARK2N, ARL2, ARL3, ARL6IP1, ARMCX6, ARNT2, ARPC3, ART3, ASL, ASNS, ASPH, ASPM, ASRGL1, ATF2, ATF5, ATF7IP, ATG16L2, ATG4D, ATOH8, ATP11B, ATP13A3, ATP1A3, ATP1B1, ATP2A3, ATP4A, ATP5F1A, ATP5MC2, ATP5MF, ATP5MJ, ATP6V0A2, ATP6V1A, ATP6V1C1, ATP6V1G1, ATP6V1H, ATP7A, ATP7B, ATR, AXIN1, B2M, BAAT, BACE2, BAK1, BAZ1A, BAZ2B, BBOX1, BCHE, BCL10, BCL2A1, BCL7B, BCLAF1, BDKRB2, BEX1, BHLHE40, BID, BLM, BMP1, BMP2, BMP5, BMPER, BMS1, BNIP3L, BOC, BOD1L1, BPHL, BRAF, BSDC1, BSG, BST1, BTRC, BUB1, BUB1B, BUD23, BUD31, C10orf67, C12orf60, C1QB, C1QTNF1, C1R, C1S, C1orf216, C1orf53, C3AR1, C5AR2, C8A, CA12, CA3, CABP1, CABYR, CACNA1S, CALML3, CALML5, CAMK2B, CAMK2D, CAMK2G, CAMSAP3, CAPNS2, CARD11, CASP12, CASP3, CASP4, CASP8, CASP9, CAV1, CAVIN2, CBLC, CBX3, CCDC43, CCK, CCKBR, CCL20, CCL7, CCN1, CCN2, CCN4, CCNA1, CCNB1, CCNC, CCND1, CCND2, CCNE2, CCNF, CCNO, CCT2, CCT3, CCT4, CCT8, CD164, CD247, CD248, CD302, CD34, CD4, CD44, CD47, CD48, CD52, CD63, CD84, CD93, CDC16, CDC25B, CDC25C, CDC37L1, CDC45, CDC6, CDCA5, CDCA7, CDH1, CDK2, CDK6, CDK7, CDK9, CDKN1A, CDKN1B, CDKN2B, CDKN3, CDS1, CDS2, CDSN, CEACAM6, CEBPD, CENPO, CEP126, CEP68, CEP76, CFAP410, CFB, CFH, CFTR, CGRRF1, CHAC2, CHGB, CHORDC1, CHRNB3, CHST1, CHST3, CHST5, CHST7, CHUK, CIAO2B, CIAO3, CIMAP1B, CITED2, CKMT1B, CKMT2, CKS1B, CKS2, CLC, CLDN11, CLDN12, CLDN22, CLEC2D, CLEC3B, CLGN, CLIP4, CLN3, CLNK, CLTB, CMPK2, COA5, COL11A1, COL13A1, COL15A1, COL19A1, COL1A1, COL1A2, COL2A1, COL3A1, COL4A1, COL4A5, COL5A1, COL6A3, COL8A1, COL9A1, COPS8, CORO1A, COX6A1, COX6A2, COX7B2, CPA3, CPA5, CPB2, CPM, CPSF1, CPT1A, CR1, CRACD, CREB1, CREB3L2, CREBBP, CREM, CRIP1, CRISP2, CRYAA, CRYBG2, CSF1, CSF2RA, CSF2RB, CSF3R, CSH2, CSN1S1, CSN3, CSNK1A1, CSNK1E, CST3, CST7, CSTA, CSTF1, CTDSP2, CTNNA1, CTNNA3, CTNND2, CTPS1, CTR9, CTSA, CTSB, CTSH, CTSL, CUL1, CUL5, CX3CR1, CXADR, CXCL1, CXCL11, CXCL13, CXCL3, CXCL8, CXCR1, CXCR2, CYFIP2, CYP1A1, CYP27A1, CYP2F1, CYP4F3, CYP51A1, DAB2, DALRD3, DAP3, DAPK2, DAPP1, DARS1, DAXX, DCC, DCK, DCPH1, DCT, DCX, DDB1, DDIT3, DDIT4, DDR1, DDX1, DDX11, DDX47, DEF6, DENND1B, DENND4B, DENND5B, DEPP1, DEPTOR, DERL2, DESI1, DGKB, DGKI, DGKQ, DGLUCY, DGUOK, DHCR24, DHRS2, DHX35, DHX58, DIO2, DLD, DLGAP5, DLK1, DMBT1, DNA2, DNAAF5, DNAJA1, DNAJA4, DNAJB11, DNAJC3, DNTT, DOCK4, DOCK7, DOK1, DOP1A, DPH3, DPP3, DR1, DRC5, DSP, DST, DTNBP1, DUSP12, DUSP2, DUSP3, DUSP6, DUSP7, DUT, DYNC1LI2, DYNLL1, EBI3, EBP, ECHDC2, ECHS1, EDC4, EFNA1, EFNA4, EFNB2, EGLN3, EGR2, EHD2, EHD4, EHHADH, EI24, EID2, EIF3A, EIF4A1, EIF4A2, EIF4A3, EIF4B, EIF4E, EIF4H, EIF5, ELANE, ELN, ELOVL5, ELOVL6, EMC4, EMC7, EMD, EML1, EMP1, ENG, ENKD1, ENOPH1, ENPP5, ENTPD8, EPB41L3, EPC2, EPHX1, EPHX2, EPS8, ERCC5, ERLIN1, ETFA, ETFDH, ETNK2, ETS2, ETV3, EVL, EXOSC4, EXPH5, EYA1, EZH2, EZR, F11R, F2RL1, FABP2, FABP3, FABP5, FADD, FADS1, FAF1, FAIM, FAM110A, FAM110B, FAM111A, FAM135A, FAM149B1, FAM234B, FAM50B, FAM8A1, FANCI, FARP2, FAS, FASN, FBLIM1, FBLN2, FBN1, FBN2, FBXO17, FBXW8, FCER1G, FCGRT, FDFT1, FDXR, FERMT2, FGD1, FGF12, FGF2, FGF20, FGF23, FGF3, FGF6, FGFR1OP2, FGFR3, FGL2, FGR, FHIP2A, FHL1, FIG4, FILIP1, FKBP1B, FLNB, FLOT1, FLT4, FMN2, FMO3, FN1, FNBP1, FNDC1, FNIP1, FOS, FOSB, FOXJ2, FPR1, FREM2, FST, FUBP3, FUS, FXN, FXYD3, FYB1, FZD7, G0S2, G6PC1, G6PC2, G6PD, GAB1, GABARAPL1, GABPB2, GABRA1, GABRA4, GABRG3, GALNT3, GALNT7, GAPDH, GAS6, GAST, GATA1, GATA3, GATA4, GATM, GBA2, GBP2, GBP7, GCH1, GCKR, GDF1, GDI1, GDPD2, GDPD5, GFI1, GGNBP2, GGT5, GIMAP6, GIPC1, GJA1, GJA4, GJA8, GJB2, GJD2, GLDC, GLIPR2, GMPPA, GMPR2, GNA12, GNAI1, GNAI2, GNAZ, GNG12, GNG13, GNG2, GNLY, GOLGA2, GOLGA8B, GOT2, GPAM, GPAT2, GPAT4, GPATCH4, GPC1, GPD1, GPD1L, GPR183, GPR20, GPRIN3, GPS1, GPSM1, GPSM2, GPSM3, GPX1, GRAMD2B, GRB2, GREB1, GRIA2, GRIN1, GRIN2B, GRM3, GSDME, GSK3A, GSK3B, GSKIP, GSPT2, GSTM1, GSTM2, GSTM5, GSTT2, GTF2H1, GTF2I, GTF2IRD2B, GUCY1B1, GUCY2D, GUK1, GYG1, H2AC20, H2AC4, H2AC6, H2AX, H2AZ1, H2BC11, H2BC13, H2BC15, H2BC17, H2BC21, H2BC5, H3-3B, H3C6, H4C1, H4C15, H4C4, HAAO, HABP2, HACD2, HACD3, HADHB, HBA1, HBQ1, HCFC1R1, HCLS1, HDC, HEBP2, HEPACAM, HERC4, HERPUD1, HES1, HGF, HIBCH, HINT3, HK1, HKDC1, HLA-C, HLA-DOA, HLA-DPB1, HLA-DRA, HLA-DRB4, HLF, HMG20B, HMGA1, HMGA2, HMGB1, HMGCR, HMGCS1, HMGN5, HNRNPA0, HNRNPA2B1, HNRNPD, HOPX, HOXA3, HOXA9, HOXB2, HOXB3, HOXC4, HOXD10, HPDL, HPGD, HPRT1, HPSE, HRAS, HS3ST4, HSD17B11, HSDL2, HSP90AA1, HSP90B1, HSPA14, HSPA4, HSPA6, HSPA8, HSPB1, HSPD1, HSPG2, HTATIP2, HTR3B, ICAM1, ICAM5, ID2, ID3, IDH3G, IDI1, IFI16, IFI30, IFI44L, IFIT1, IFIT2, IFITM1, IFITM3, IFNGR2, IGF2BP2, IGFBP2, IGFBP5, IGFBP6, IGFBP7, IGFL1, IGLL1, IKBKB, IL10, IL15RA, IL17C, IL17RB, IL19, IL1R1, IL3, IL32, IL6ST, IL7R, ILF3, IMPA2, ING1, INHBB, INPP4B, INPP5K, INS, INSIG1, INSIG2, INSL5, IQGAP3, IRAK1, IRAK4, IRGM, IRX2, ISG15, ISG20, ISYNA1, ITGAL, ITGB1BP2, ITGB2, ITGB3, ITGB4, ITGB7, ITGB8, ITIH3, ITPR2, ITPR3, ITSN1, IVNS1ABP, JAG1, JAG2, JARID2, JHY, JPH2, JPH3, JUN, JUND, JUP, KANK2, KAT2B, KATNA1, KCNA4, KCNC2, KCND3, KCNE5, KCNIP3, KCNJ1, KCNJ14, KCNJ15, KCNJ16, KCNJ8, KCNMB2, KCNQ5, KDELR1, KDM4B, KIAA2013, KIF14, KIF1A, KIF1B, KIF20A, KIF6, KLF10, KLF15, KLF6, KLHDC2, KLK10, KNL1, KNOP1, KPNA4, KRAS, KRT2, KRTCAP2, LAMA2, LAMA3, LAMA4, LAMB1, LAMC1, LAPTM4B, LARGE2, LARP7, LCK, LCP2, LDHA, LDHB, LDLRAD3, LEF1, LEMD2, LEPROT, LHX2, LHX9, LILRB5, LIMA1, LIN28A, LIN7C, LITAF, LKAAEAR1, LMAN1, LMNA, LMNB1, LMNB2, LPAR3, LPCAT4, LPIN2, LRRC37A3, LRRC8E, LRRTM3, LSM2, LSM6, LTB, LVRN, LYPLA1, MACIR, MACO1, MAD2L1, MAFF, MAGEA2, MAGED2, MAGOH, MALL, MALSU1, MAN1B1, MAN2A1, MANBA, MANF, MAP1B, MAP1LC3B, MAP2K1, MAP2K5, MAP2K6, MAP2K7, MAP3K13, MAP3K5, MAP3K7CL, MAP7, MAPK1, MAPK10, MAPK11, MAPK12, MAPK1IP1L, MAPK6, MAPK9, MARCKS, MAT2A, MAT2B, MBP, MCM10, MCM2, MCM5, MCM7, MCPH1, MDM2, MDM4, ME1, MED1, MED10, MED12, MED16, MED24, MED25, MEF2C, MEGF8, MEGF9, MELK, MEST, MET, METRN, MFGE8, MFSD1, MGME1, MGST2, MICAL1, MICAL2, MICB, MID1, MKI67, MKRN3, MLC1, MLH3, MLLT11, MLXIP, MMP2, MMP3, MMP7, MOCS2, MORC1, MPP7, MPZL2, MRC2, MRI1, MRPL37, MRPL48, MRPL55, MRPL58, MRPL9, MRPS34, MS4A4A, MS4A7, MSC, MSTN, MT-ND5, MT2A, MTERF2, MTIF2, MTMR11, MTMR12, MTPAP, MTX2, MUC17, MUC5B, MUCL1, MUTYH, MX1, MX2, MXI1, MYB, MYBL2, MYD88, MYF6, MYL11, MYLK, MYO5C, MYO6, MYO9B, MYOZ2, NACA, NAP1L1, NAP1L3, NAPA, NARF, NBL1, NBN, NCAPD3, NCAPH, NCBP1, NCBP2, NCF2, NCOA1, NDE1, NDRG1, NDST1, NDUFB5, NDUFB9, NEDD9, NEK1, NEU1, NEUROG1, NEXN, NFATC2, NFIB, NFIL3, NFIX, NFKB1, NFKBIA, NFS1, NGB, NGLY1, NHERF1, NHSL1, NIN, NKD1, NKX3-1, NLRC5, NMD3, NME1, NNT, NOL4L, NOP10, NOP56, NOTCH2, NOTCH3, NOXA1, NPEPPS, NPM3, NPR3, NR1I3, NR2E3, NR2F2, NR4A1, NR4A2, NRAS, NRBP2, NRDE2, NREP, NRG1, NRIP1, NRXN1, NSDHL, NSMAF, NT5C3B, NTRK2, NUCB1, NUCKS1, NUDT11, NUP155, NUP62CL, NUSAP1, OAS2, OAT, ODC1, OLR1, OPN5, OR2Y1, OR8B4, ORAI1, ORC1, OSBPL5, PAFAH1B1, PAG1, PAICS, PAK1, PAK1IP1, PAM, PARPBP, PAWR, PBK, PBX1, PCBP3, PCDH17, PCDH19, PCDH7, PCDH9, PCK2, PCLAF, PCLO, PCNA, PCOLCE2, PCSK1N, PDE4DIP, PDE7A, PDE9A, PDGFA, PDGFC, PDK1, PDLIM4, PDX1, PEBP1, PECAM1, PELP1, PER2, PERP, PEX11B, PEX5L, PFAS, PFKFB3, PFKP, PFN1, PGAP3, PGBD5, PGPEP1, PGPEP1L, PHACTR2, PHB2, PHIP, PHLDA1, PHLDB2, PI15, PICALM, PIERCE1, PIK3CA, PIK3CB, PIK3IP1, PIK3R1, PIK3R2, PIK3R3, PIM1, PINK1, PIP5K1C, PISD, PITX2, PKD2, PLA2G2F, PLA2G4E, PLA2G7, PLAAT3, PLAGL1, PLAT, PLAU, PLAUR, PLCG2, PLCL1, PLCXD2, PLEKHA1, PLEKHM1, PLG, PLIN2, PLIN3, PLK2, PLK3, PLP2, PLPP3, PLSCR1, PMF1, PMP22, PNKD, PNP, POC1A, POLE2, POLR2A, POLR2B, POLR2G, POLR2H, POLR2L, POLR3K, POLRMT, POM121, PON3, POU3F2, POU3F3, POU4F1, PPA2, PPFIA4, PPIA, PPP1CB, PPP1R10, PPP1R12A, PPP1R2, PPP1R3C, PPP2CA, PPP2R5C, PPP2R5D, PPP3CA, PPP3CB, PPTC7, PRC1, PRDM16, PRDX2, PRICKLE1, PRKAA2, PRKAB2, PRKACA, PRKACB, PRKACG, PRKAG2, PRKAR1B, PRKAR2A, PRKAR2B, PRKCB, PRKDC, PRKN, PRKRA, PRKX, PRL, PRLR, PRMT6, PRPF3, PRRX2, PRSS1, PRSS21, PRSS8, PSD3, PSENEN, PSIP1, PSMA2, PSMA5, PSMA6, PSMB1, PSMB3, PSMB5, PSMB6, PSMB8, PSMB9, PSMC1, PSMC2, PSMC3, PSMC5, PSMD11, PSMD12, PSMD4, PSMD7, PSMD8, PSME1, PSME2, PSMF1, PTEN, PTGDS, PTGER2, PTGFRN, PTGS1, PTGS2, PTH2R, PTHLH, PTK2B, PTMA, PTMS, PTN, PTP4A2, PTPN11, PTPN13, PTPN2, PTPN22, PTPN3, PTPRE, PTPRN, PTPRO, PTTG1, PTX3, PUDP, PXDN, PYCR3, QKI, RAB11FIP4, RAB14, RAB17, RAB26, RAB27B, RAB32, RAB4A, RAB8A, RABEP2, RABGAP1L, RAC1, RACGAP1, RAD21, RAD51B, RAD51C, RAF1, RANBP1, RANBP6, RAPGEF1, RAPGEF3, RAPSN, RBBP6, RBL1, RBM14, RBM25, RBM28, RBMX, RBP1, RC3H2, RCAN2, REC8, RECK, RELA, RELL1, REXO2, RFC3, RFC4, RFTN1, RGS1, RGS2, RGS20, RGS4, RGS5, RHOA, RHOB, RHOD, RHOF, RHPN1, RIGI, RIMS3, RIN1, RIOK3, RIOX1, RIPK1, RIPOR2, RLIM, RLN1, RNASEH2A, RND3, RNF152, RNF5, RNH1, ROCK1, RPA1, RPL17, RPL18, RPL18A, RPL24, RPL30, RPL31, RPL35A, RPL37A, RPL4, RPL5, RPL9, RPLP1, RPS10, RPS26, RPS27A, RPS4X, RPS6KA2, RPS6KA5, RPS6KB1, RPS8, RRAD, RRM2, RRM2B, RSPO3, RTN2, RUBCN, RUSC2, RXRG, S100A10, S100A2, S100A3, S100A9, S100P, SAA1, SAA2, SACK1G, SAMHD1, SAP18, SART3, SAT1, SATB1, SAXO5, SBSN, SCAMP1, SCHIP1, SCN8A, SCNN1A, SCP2, SCRN3, SDC4, SDR39U1, SEC11A, SEC24A, SEC63, SECTM1, SEL1L, SELENBP1, SELENOP, SELL, SEMA3D, SEMA4A, SEMA4B, SEPTIN6, SERF1A, SERINC1, SERPINB1, SERPINB3, SERPINB4, SERPINB5, SERPINB6, SERPINF1, SF3A1, SFN, SFR1, SFRP1, SGCB, SGCD, SGCE, SGCG, SGO2, SGTB, SH2D3A, SH3D19, SHC1, SHCBP1, SIPA1L1, SIRT3, SKP2, SLAIN2, SLC15A2, SLC16A1, SLC16A2, SLC16A3, SLC19A2, SLC1A3, SLC1A4, SLC1A6, SLC20A1, SLC25A1, SLC25A20, SLC25A37, SLC25A5, SLC29A3, SLC2A3, SLC35D1, SLC38A1, SLC38A2, SLC39A1, SLC39A6, SLC3A2, SLC43A2, SLC44A1, SLC46A3, SLC5A3, SLC5A6, SLC66A3, SLC6A12, SLC6A15, SLC6A8, SLC7A6, SLC7A7, SLCO2B1, SLCO3A1, SLFN12L, SMAD4, SMAGP, SMARCA5, SMC1A, SMC4, SMC5, SNAPIN, SNTB2, SNX17, SNX3, SOCS2, SOD2, SORT1, SOS1, SOS2, SOX21, SOX3, SP110, SPAG5, SPARCL1, SPCS1, SPIB, SPINK1, SPINT1, SPN, SPO11, SPP1, SPTAN1, SPTBN1, SPTBN2, SPTBN5, SQSTM1, SREBF1, SRGN, SRI, SRM, SRP68, SRP72, SRRT, SRSF1, SSB, SSBP2, SSH1, SSR2, SSR3, ST6GALNAC2, ST8SIA1, STAT4, STAT5B, STC2, STK10, STK11, STK26, STK38L, STMP1, STOM, STX11, STX16, SUPT5H, SV2B, SVIL, SWAP70, SYN1, SYNE1, SYNE2, SYNPO2, SYT13, SYT2, SYTL2, TAAR1, TAB1, TACC3, TACSTD2, TAF12, TAF13, TAF3, TAGLN2, TANK, TAP1, TAS2R7, TBC1D1, TBCEL, TBL1X, TBL2, TBPL1, TBX2, TBX3, TBXA2R, TBXAS1, TC2N, TCEA1, TCF12, TCF3, TCF7L1, TCN1, TEAD2, TERF2, TERT, TES, TFAP2A, TFAP2C, TFAP4, TFEC, TFF1, TFPI, TGFB1, TGFB1I1, TGFB2, TGFB3, TGFBI, TGFBR1, TGFBR2, TGFBR3, TGIF2, THBS1, THBS2, THY1, TIE1, TIGD1, TIGD5, TIMCC, TIMP3, TIPARP, TK1, TLE2, TLE3, TLE4, TLK1, TLL2, TMBIM6, TMEFF1, TMEM107, TMEM141, TMEM167A, TMEM177, TMEM231, TMEM33, TMEM38B, TMEM45A, TMEM45B, TMEM47, TMEM50B, TMEM59, TMF1, TMPRSS2, TMSB10, TNFAIP3, TNFRSF10B, TNFRSF10D, TNFRSF11B, TNFRSF12A, TNFRSF19, TNFRSF9, TNFSF10, TNFSF4, TNIP1, TNK1, TNNC1, TNPO1, TNS3, TOB1, TP53TG3, TP63, TPBG, TPCN2, TPGS2, TPM1, TPM2, TPP1, TPX2, TRADD, TRAF2, TRAF6, TRAK1, TRAM2, TRAP1, TRAPPC12, TRIB1, TRIM21, TRIM23, TRIM28, TRIM6, TRIP12, TRIR, TRMT1, TRPC1, TRPV6, TSNAX, TSPAN5, TSPAN8, TTF1, TTF2, TTPA, TTR, TUBA1A, TUBA4A, TWIST1, TWSG1, TXN, TXNDC12, TXNDC5, TXNDC9, TXNIP, TXNRD1, TYMS, UAP1, UBA52, UBA7, UBALD2, UBAP2L, UBC, UBE2C, UBE2D3, UBE2E1, UBE2H, UBE3A, UBR2, UBXN4, UCHL1, UGCG, UGGT1, UGP2, UGT1A1, UGT1A6, UGT1A9, UGT2A3, UGT2B4, UPP1, USP11, USP16, USP31, USP6NL, USP8, USPL1, UTP25, UTRN, VAMP2, VAMP5, VCAN, VCL, VDAC2, VEGFA, VEGFB, VEGFC, VEGFD, VEPH1, VLDLR, VPS13B, VPS13C, WASHC5, WDHD1, WDR3, WDR7, WEE1, WNT11, WNT2B, WSB2, WT1, WWC1, WWP2, XPC, XRCC4, YES1, YIPF4, YME1L1, YTHDF2, YWHAE, YY1, ZBTB18, ZBTB33, ZBTB5, ZC3HAV1, ZCCHC12, ZEB2, ZFHX3, ZFP2, ZFP36L2, ZFP37, ZKSCAN1, ZMAT1, ZMIZ1, ZNF174, ZNF189, ZNF217, ZNF274, ZNF275, ZNF276, ZNF281, ZNF385C, ZNF587, ZNF593, ZNF81, ZNF827, ZNF85, ZNF98, ZSCAN26, ZYX, ZZZ3
